Paper: PMC8677621
Gene lists read by software from the paper's tables and supplementary files (Rummagene). Names were converted to human gene symbols, whatever the organism studied; row order is not kept.

Column: 41388_2021_2062_MOESM1_ESM.docx-1-Gene_name
Caption: for RNA isolation. A detailed description of the microarray assay is provided in the **Supplementary Methods**  Supplementary Methods
Genes (12): CSNK1A1 CXXC4 EEF2 KREMEN1 LEF1 SFRP4 SNAI1 SNAI2 TCF3 TWIST1 ZEB1 ZNRF3
